Paper: PMC11458900
Gene lists read by software from the paper's tables and supplementary files (Rummagene). Names were converted to human gene symbols, whatever the organism studied; row order is not kept.

Column: 41467_2024_Article_52886.nxml-Table_1-Protein
Genes (17): CRYGD, TP53, CSTB, PRNP, FUS, SLC3A2, RIPK1, TUBA1A, MFGE8, APP, TGFBI, ITM2B, HNRNPDL, NEFH, SOD1, TTR, GSN

Column: 41467_2024_Article_52886.nxml-Table_2-Protein
Genes (26): PHC1, DDX5, NUP153, HNRNPA3, HNRNPU, R3HDM2, DDX17, NFAT5, ZMIZ1, HNRNPA0, EWSR1, NCOA1, HNRNPD, ILF3, HNRNPH3, HNRNPUL1, HNRNPA1, HNRNPUL2, SOX2, FUS, TFG, HNRNPA2B1, ANXA11, YIPF5, TARDBP, CAPRIN1
